Gene lists read by software from the paper's tables and supplementary files (Rummagene). Names were converted to human gene symbols, whatever the organism studied; row order is not kept.

Genes (440): KIAA1217, CAP1, CTNNA1, ASAP1, RPL35, NES, WASHC2A, SYNJ2, FABP5, VCL, EZR, ENO1, KIAA1671, CLTCL1, CAPRIN1, TNRC6A, FLNB, ARHGAP29, KRT16, PHLDB2, CTNND1, GSDMA, AP2M1, RPL31, PHLDB1, SORBS1, GSPT1, PRKAR2A, PRRC2C, SPICE1, PEAK1, SYNCRIP, EPB41L2, NUCLEOLIN, HBD, HNRNPA0, KRT9, YWHAQ, NUFIP2, DSG2, CAT, LSG1, FAM120A, LARP4, RPL23A, RPL9, SFPQ, KIF5C, SEMA3C, SERPINE1, CCN1, KPNB1, RPS27L, TNS1, MDK, STAU2, TLN1, ALYREF, RPL11, ACTA2, XRN2, CNOT12, DRG1, ACTN4, RNMT, FAU, PDLIM5, SERPINH1, CD2AP, FLNA, CORO7, EIF4H, PPP1R18, DAB2, LTBP4, NF2, EIF3A, VTN, RPS13, CTTNBP2NL, LARP1, PABPC4, RPS18, EEF1D, MYO6, PAK2, VIM, PALM2AKAP2, ZNF185, ERC2, KRT33A, RPS7, TIMP3, KRT78, XRCC6, NONO, AFDN, MAP4, ERBIN, LIMA1, IFI16, FLG, MAP3K20, HNRNPA2B1, RBM3, SPATS2L, UBAP2, PARD3, PDLIM7, EIF3D, POTEF, RBMX, RTCB, SLTM, DLG5, PRKACA, KANK1, PPFIA2, EIF2S3, HSP90AA1, ZC3HAV1, AAK1, FASN, CCDC80, RPS26, HNRNPR, TRIM25, YBX1, PLEKHA5, DSP, PUF60, TP53BP2, H3C1, SERBP1, HRNR, TPM3, RPS14, ALB, ARHGAP31, SNRPD2, RPS3, PCBP3, LUZP1, SIPA1, RAN, GIGYF2, NOG, NUP214, SERPINA12, PCBP1, ERCC6L, DBN1, AHSG, HIP1R, SYNPO, YWHAB, RPS2, HNRNPL, AHNAK, DDX5, TUBA1B, HNRNPUL1, PKM, CIRBP, JUP, HNRNPH3, NUDC, C19orf53, UPF1, CCT8, LSM14A, USP5, AZGP1, TSLIG3A, ITIH2, DSG1, PIK3C2A, SEMG1, HBA1, FUS, RPS24, TUBA3C, ANLN, RACK1, TGM1, RPLP0, ERC1, EEF1A1, CCT6A, TENM2, CLIC1, STAU1, MYO1C, XRN1, EPS15L1, F5, MAP7D1, DHX9, TRIOBP, HNRNPK, CAMSAP1, EIF2S1, DDX17, LASP1, MICALL2, SERPINB12, EIF4B, LYZ, EIF3G, H4C1, IQGAP1, RPS4X, PRRC2A, UBAP2L, KPRP, MICAL3, RPL10, EIF4G2, PPP1R12A, DDX1, KRT10, APOE, EEF2, CORO1C, PKP2, KRT5, RPS16, ZG16B, KRT77, RPS27, G3BP1, MYH10, CASP14, CCDC102A, TRIM28, TNPO1, SCRIB, YBX3, RPL23, KRT23, SERPINB3, FN1, MCCC1, RPL7A, ROCK2, FLNC, CTTN, MYO18B, ARHGEF2, SH3BP4, TSPYL5, RPL38, A2M, EIF6, ADD1, RPS8, TGM3, SPAG5, PLEKHG3, HSP90AB1, ACTB, SPTBN2, HDLBP, COL1A1, LSM14B, ILF3, S100A8, RPL24, CSTA, PLAA, PPP1CC, FLG2, HNRNPA1, PGK1, RPS3A, TSR1, KIF5B, SPATS2, ANXA2, HSPA8, RPS11, PPIA, EIF3H, FXR1, JUNB, MYO1B, MAGED1, TAGLN2, S100A7, BUB1B, RPS4Y1, KRT14, YWHAZ, PXN, PRDX2, SEPTIN7, EWSR1, DDX3X, MSN, ALOX12B, ZFP91, PRKAR2B, ATXN2, RPL22, MAGED2, PPFIBP1, AGFG1, USP10, TXN, TJP2, CCT3, DSC1, MYO18A, RPL13, SPTAN1, NXF1, MYL12B, COBLL1, ANKRD17, EEF1G, SBSN, EIF3L, FHL1, HNRNPU, FERMT2, CEP85, AP2A1, EIF4G1, LIMD1, PPP1R13L, KRT80, LPP, DOCK7, DHRS2, F2, RPS23, RPL3, TGM2, TAF15, SIPA1L1, STRN4, HSPB1, FHOD1, EPRS1, PABPC1, SERPINC1, EIF3C, EDC3, FSCN1, CSDE1, NUMB, RPS15A, CCDC137, CCN2, CNOT1, SH3PXD2B, FBL, EDIL3, H2BC12, S100A9, TUBB, BUD23, G6PD, PALLD, CAPZB, SEMG2, TNS3, PTK2, ATXN2L, PTPN14, CCT5, G3BP2, CALD1, ZYX, ABLIM1, ARG1, RPL28, AHCY, IMPDH2, SACK1H, PLEC, EPS15, KRT86, SVIL, LBR, GCN1, TLN2, ITSN2, SQSTM1, H1-4, ACTN1, TANC1, LIMCH1, ADD3, ZCCHC3, MPRIP, AHNAK2, GAPDH, LMO7, EIF4A1, HNRNPH1, SYNRG, MAGEB2, PIP, YTHDC2, PSMD2, CAPZA1, PPP1R12C, SLAIN2, PRDX1, CEP170, HNRNPA3, ACACB, BLMH, RPS9, ACACA, TUBAL3, RNASE7, EPB41L3, KANK2, TJP1, CTSD, CDSN, PPP1CA, STRN, RASAL2, CLTC, SPTBN1, CIP2A, AP2B1, PPFIA1, RAI14, HSPA1A, TNRC6B, HSPA5, MYH9, LLGL1, PDLIM4, EIF3B, RPL17
Column: pnas.2314947121.sd01.xlsx-Peptides_allconditions_2unique-Gene_Symbol

Paper: PMC10990152
